Paper: PMC11775315
Source: Rummagene, which extracts columns of genes from supplementary tables. Genes are given as human symbols even where the study used another organism, and not in the table's order.

Column: 41420_2025_2314_MOESM7_ESM.xlsx-Supplementary_Table_1-gene_name
Genes (118): SLC13A3 PLIN2 HID1 RGS9BP OTUD7A SH2D3C SLC7A4 CIPC ATXN7 CFAP57 ZNF672 WIPF1 EFNB3 RAB43 MEFV C6orf58 TBC1D3 RASA4B TRIM17 RSPH4A MST1 ABCC9 ANGPTL4 COL11A2 CELF6 GJC2 PCDHGA4 KLRC4-KLRK1 SCO2 KCNMB2 PNPLA7 NPIPB13 NOS3 MYOM2 H2BC17 SAA2-SAA4 AKR7L MAFB C17orf100 ABCG1 LIMS3 PPFIA4 ARL9 RHCE TRIM32 HYPK NPAS1 TJP3 C4B LRRC20 ADCY5 MEF2B CLDN10 PBX4 H4C3 DEFB103A PEDS1-UBE2V1 PALM2AKAP2 CUX2 MATN3 ROPN1L KLK1 PRR5-ARHGAP8 EMILIN2 RSPH9 MSANTD3-TMEFF1 ZNF284 ZNF506 RPL17-C18orf32 VPS33B TNIP3 UBE2A PPM1E GRAMD2A FAM167B LBX1 RAB5B FER1L6 PTPRB NPFF AMIGO3 PIERCE2 NPIPA2 DEFB103B TMEM198 ESAM HLA-G CCDC144A CRYBA2 ZNF750 TGFBR3L GNGT1 GSTA4 OLFML2B PSORS1C2 B3GAT2 JMJD7-PLA2G4B APOLD1 POC1B-GALNT4 MYPN RUNDC3A MDGA1 GP1BB DMAC2L FXYD1 TSKU SERPINB3 GOLGA8N C1QTNF9B ACY3 DAG1 HPCAL4 CCDC40 ZNF23 P2RY11 PKIB PPAN-P2RY11 SYTL2
